Gene lists read by software from the paper's tables and supplementary files (Rummagene). Names were converted to human gene symbols, whatever the organism studied; row order is not kept.

Genes (170): ALB, APOE, APP, ATG4A, ATG4B, ATG4C, ATG4D, BLMH, CAPN1, CAPN2, CAPN3, CARD16, CARS1, CARS2, CASP1, CASP10, CASP14, CASP2, CASP3, CASP4, CASP5, CASP6, CASP7, CASP8, CASP9, CAST, CAT, CBS, CCN1, CD163, CDO1, CDPF1, CER1, CFTR, CHIC1, CHIC2, CHORDC1, COL1A1, COL2A1, CRCT1, CRELD1, CRELD2, CRIM1, CRIP1, CRIP2, CRIP3, CRISP1, CRISP2, CRISP3, CRISPLD1, CRISPLD2, CSAD, CSRNP1, CSRNP2, CSRNP3, CSRP1, CSRP2, CSRP3, CST1, CST2, CST3, CST5, CST6, CST7, CSTA, CSTB, CTH, CTSB, CTSC, CTSD, CTSF, CTSH, CTSK, CTSL, CTSS, CTSV, CTSW, CTSZ, CXCL8, CYCS, CYSRT1, CYSTM1, CYYR1, DMBT1, DNAJC5, ESPL1, FAS, FBN1, GADL1, GAPDH, GCLC, GCLM, GGT1, GLRX, GOT1, GRN, GRXCR1, GRXCR2, GSR, GSS, ICMT, ISCU, ITGB3, JUN, KCP, KEAP1, KYAT1, KYAT3, LDLR, LGMN, LMCD1, LYRM4, MFSD12, MGMT, MMP9, MPST, MTHFR, NFE2L2, NFS1, NOS1, NOTCH3, PARK7, PARP1, PPCS, PRDX5, PRDX6, PRKN, RAF1, RECK, RET, RETN, RETNLB, RHO, RPS27A, SCYGR1, SCYGR10, SCYGR2, SCYGR3, SCYGR4, SCYGR5, SCYGR6, SCYGR7, SCYGR8, SERPINA1, SERPINA3, SERPINB13, SERPINB3, SERPINB4, SLC1A4, SLC7A11, SLC7A5, SLC7A8, SMCP, SNCA, SOD1, SPARC, SSC4D, SSC5D, STAC, STAC2, STAC3, SUOX, TARS1, TNF, TNFRSF1A, TP53, TTR, TXN, VWF, XIAP
Column: 12672_2025_3550_MOESM2_ESM.xlsx-S2-Supplementary_Table_2_182_cysteine_protease-related_genes_were_retrieved_from_the_GeneCards_database

Genes (11): BCL2, BCL2L1, BID, CD8A, CTSW, GNLY, GZMA, GZMH, KLRD1, NKG7, PRF1
Column: 12672_2025_3550_MOESM2_ESM.xlsx-S5-Supplementary_Table_5_Detailed_information_on_the_CTSW-associated_protein-protein_interaction_network; 12672_2025_3550_MOESM2_ESM.xlsx-S5-Unnamed_1

Paper: PMC12474806
